Paper: PMC7214632
Source: Rummagene, which extracts columns of genes from supplementary tables. Genes are given as human symbols even where the study used another organism, and not in the table's order.

Column: Table_7.XLSX-Sheet1-ARGs_and_their_coefficients_in_our_signature
Caption: (more precise coefficients, the formula, and the median of risk score are given in **Table S7**)  ARGs and their coefficients in our signature  Click here for additional data file
Genes (7): CASP4 ST13 BAG1 BID VAMP3 PIK3R4 PINK1

Column: Table_4.XLSX-Sheet1-Information_of_the_results_of_DEG_analysis_in_ARGs; Table_2.XLSX-Sheet1-Gene_symbols_of_ARGs_available_in_TCGA_209_genes_in_all
Caption: (Figure 2B). Details such as log2-fold change (logFC) and statistical significance are given in **Table S4**  Information of the results of DEG analysis in ARGs  Click here for additional data file
Genes (209): VAMP3 RHEB FOXO1 CAPN2 MAPK8IP1 ARSA ERBB2 GAPDH GRID2 ATG4C CFLAR TSC2 NLRC4 DAPK1 TP53INP2 MAPK3 PINK1 TNFSF10 ULK2 BID P4HB KLHL24 SPNS1 SAR1A BNIP3L BNIP1 CAPNS1 CDKN1A HSP90AB1 EIF2AK3 DNAJB9 EIF2AK2 ST13 FOS PTEN GABARAPL1 PARP1 HDAC1 NBR1 NPC1 BAK1 EIF4EBP1 RB1 HDAC6 TMEM74 NRG2 CXCR4 MLST8 ATG7 SPHK1 SQSTM1 NAMPT IRGM BAG1 RB1CC1 RAC1 CASP4 ATG4D CD46 ATF6 CASP1 WDFY3 MAPK1 GOPC SIRT1 EEF2K FKBP1B CAPN1 TP53 VEGFA APOL1 CASP8 DDIT3 CCL2 CAMKK2 HSPA5 EDEM1 PEA15 ATG2B IL24 SIRT2 TSC1 SESN2 BCL2L1 TUSC1 TP73 BIRC5 CAPN10 CASP3 MTMR14 HGS FKBP1A CDKN2A CDKN1B ATIC IKBKE EEF2 MAP1LC3A DIRAS3 MAPK9 PRKAB1 ATG4A BIRC6 DAPK2 MYC CANX GNAI3 MTOR DLC1 PPP1R15A UVRAG USP10 ZFYVE1 IKBKB CALCOCO2 ULK3 ATG12 ATG4B NKX2-3 ITGA6 ATF4 ATG3 WDR45 RAB33B STK11 SH3GLB1 MAPK8 CTSB NAF1 NCKAP1 RAF1 ITPR1 ARSB HSPA8 EIF2S1 PIK3C3 PEX3 EGFR PRKAR1A KIF5B BAG3 DRAM1 GABARAPL2 WIPI1 GAA ERN1 EIF4G1 CLN3 RGS19 RELA TM9SF1 ITGA3 MBTPS2 ITGB1 RAB11A GABARAP TP63 FOXO3 RAB5A BNIP3 CHMP2B LAMP1 PEX14 PELP1 NRG3 NRG1 IFNG ATG10 MAP1LC3C FAS MAP1LC3B ARNT RPS6KB1 BECN1 ULK1 PRKCQ ITGB4 RPTOR ATG16L1 DNAJB1 ATG16L2 NFKB1 ATG2A RAB24 PRKCD RAB7A PIK3R4 BAX NFE2L2 ATG5 CHMP4B TBK1 ATG9A FADD LAMP2 HSPB8 BCL2 PTK6 VAMP7 ATG9B CTSD SERPINA1 GRID1 WIPI2 CX3CL1 CCR2 HIF1A RAB1A MAP2K7

Column: Table_6.xlsx-Sheet1-Statistical_significance_and_HR_of_OS-related_ARGs
Caption: significantly related with OS of ccRCC patients (p < 0.01, details are given in **Table S6**)  Statistical significance and HR of OS-related ARGs  Click here for additional data file
Genes (38): ATG16L2 CASP4 MAPK8IP1 HSPA8 IKBKE BECN1 CHMP2B ULK3 ATG4B BID HGS SIRT1 NCKAP1 EEF2 CAPN10 VAMP3 RAB24 TP53INP2 NFKB1 WDR45 MAPK1 PRKAR1A MAPK3 BCL2 PIK3C3 ZFYVE1 NAF1 ITGA6 NBR1 PIK3R4 DLC1 RAB11A BAG1 USP10 PINK1 WDFY3 CX3CL1 ST13
